Source: Rummagene, which extracts columns of genes from supplementary tables. Genes are given as human symbols even where the study used another organism, and not in the table's order.

Genes (9): AIRE, C1S, FOXP3, ICOS, LRBA, NFKB1, STAT1, STAT3, TNFRSF13B
Column: 13023_2025_Article_3731.nxml-Table_1-Condition

Paper: PMC12046689
